Gene lists read by software from the paper's tables and supplementary files (Rummagene). Names were converted to human gene symbols, whatever the organism studied; row order is not kept.

Genes (8): C3 C4A C12orf57 C6 C2 C9 C5 C7
Column: jiab461_suppl_supplementary_materials.docx-6-Case_C1997
Caption: Endnote. The search strategy and results for each of the databases are included in **Supplementary File 1**  Click here for additional data file

Paper: PMC9574657
